Paper: PMC8021008
Source: Rummagene, which extracts columns of genes from supplementary tables. Genes are given as human symbols even where the study used another organism, and not in the table's order.

Column: Table_1.docx-0-Gene_name
Caption: Taq II Kit (Takara, Beijing, China) and target gene specific primers were listed in **Table S1**  Click here for additional data file
Genes (6): SDCBP, COL1A1, CCN2, COL3A1, COL5A2, SERPINE1
